Paper: PMC4678883
Source: Rummagene, which extracts columns of genes from supplementary tables. Genes are given as human symbols even where the study used another organism, and not in the table's order.

Column: srep18209.nxml--Gene
Caption: case-parent trios. Fifty-seven mutations were validated by subsequent Sanger sequencing, which included 47 DNVs (**Table 1**)  The predicted functions of the 47 validated de novo non-synonymous variants used 7 bioinformatics toolUSP48MACF1HFM1CEP170ADAM17HTRA2TTNGTDC2SEMA3FDNAH12MAATS1ENPP1HOXA2CREB5AASSTNPO3OR2F1LAMC3ABCA2C9orf173CC2D2BNAV2LRRC10BPPP6R3INPPL1RELTADAMTS15LDHBLRP1SH2B3RNFT2SETD1BDICER1CDC42BPBSPATA5L1GALK2CPPED1ANKRD11ABCA5CCDC57HRNRC6orf132TDRD6TMEM132ATRMT112SLCO1B7SIGLEC1
Genes (46): TTN, DNAH12, TDRD6, CC2D2B, AASS, NAV2, CCDC57, HRNR, HOXA2, RNFT2, DICER1, HFM1, HTRA2, TNPO3, USP48, POMGNT2, ENPP1, INPPL1, TMEM132A, SH2B3, OR2F1, PPP6R3, AFG2B, STPG3, LAMC3, ANKRD11, LRP1, CREB5, SIGLEC1, CEP170, SEMA3F, RELT, CFAP91, MACF1, CPPED1, ADAM17, GALK2, C6orf132, SETD1B, LRRC10B, ADAMTS15, ABCA5, LDHB, TRMT112, ABCA2, CDC42BPB
